Paper: PMC13739512
Source: Rummagene, which extracts columns of genes from supplementary tables. Genes are given as human symbols even where the study used another organism, and not in the table's order.

Column: Table1.xlsx-Supplementary_Table_S4-TCMSP_Targets
Genes (45): PTGS2, FOSB, HSP90AA1, PIM1, GSK3B, IL4, CHEK1, CCNA2, JUNB, PRSS1, FOS, SLC6A4, HSD3B2, JUND, ATP5F1B, PTGS1, DPP4, MAOB, PKIA, PPARG, NOS3, MT-ND6, CDK2, ESR2, ACHE, FOSL1, PRKACA, MAPK14, AR, NOS2, RXRA, HSD3B1, HSP90AB1, ADRB2, CHRM1, SLC6A3, JUN, CALM3, ESR1, SIRT1, ADRA1A, CALM1, PDE3A, F2, FOSL2

Column: Table1.xlsx-Supplementary_Table_S4-CTD_Targets
Genes (90): MAPK1, PRKAA1, NFKBIA, MAPK8, UGT1A1, AKT1, CASP8, HMOX1, NQO1, UGT1A7, GCLM, ESR2, ACP5, MAPK11, BAX, RORA, TNF, TRPV6, UGT1A8, MATN3, EPO, ABCC1, NLRP3, CYP1A1, CYP1A2, TAGLN, CYP2D6, CCND1, UGT1A10, SLC6A14, PTGS2, SLC22A2, CTSK, NFE2L2, ALB, TXNIP, AHR, PPARG, NOS2, RORC, TFB2M, MAPK3, PPARGC1A, MAPK14, HAVCR1, IL1B, JUN, PGC, IL17A, MDM2, IL6, HIF1A, RELA, CPT1A, CXCL8, ESR1, TLR4, TP53, SIRT3, CASP7, CCNB1, SIRT1, UTP14C, TRPV5, SOD2, MAPK12, MMP9, TFAM, FOS, MAPK13, PRKAA2, CYP1B1, BCL2, IL4, MDM4, SOD1, NFATC1, NOS3, CASP9, ABCB1, PRKACB, STK11, AKR1B10, UGT1A9, ABCC4, CASP3, TXNRD1, BIRC2, NGF, ABCC2

Column: Table1.xlsx-Supplementary_Table_S4-HERB_Targets
Genes (34): PDE3A, MAPK14, RXRA, PIM1, CDK2, SIRT1, CHEK1, IL4, ESR1, PTGS1, NOS2, PPARG, GSK3B, ACHE, ADRA1D, DPP4, DRD1, PKIA, DPEP1, JUN, HSD3B1, AR, SLC6A3, PTGS2, MAOB, ESR2, ATP5F1B, CA2, CCNA2, CHRM1, ADRB2, PRSS1, SLC6A4, HSD3B2

Column: Table1.xlsx-Supplementary_Table_S4-SWISS_Targets
Genes (101): CA2, BAD, MAOB, PON1, PTPN1, EGFR, BACE1, PPARG, CYP1B1, TNKS, AKR1B10, ADORA3, SIRT3, PKM, CDK5R1, PARP1, MAOA, ALOX5, KIT, AURKB, CDK5, ESRRA, PIK3CA, HSD17B3, AOX1, ADORA2A, ESRRB, STS, KIF11, CA14, SLC2A1, PFKFB3, HSD17B1, ESR1, DPP4, MCL1, CYP19A1, HTR2A, CA12, PDK1, SLCO2B1, MKNK2, PTGS1, APP, TNKS2, TDP1, PTGS2, CA9, CA7, MPO, TYR, ABCB1, CA5B, IL2, CA4, RGS17, PSMB5, KCNA5, ALOX15, PDK2, ALDH2, TLR9, TTR, GRK6, XDH, KDM1A, MAP2K4, KDR, SLC6A2, ADORA1, TERT, ABCG2, FLT3, TBXAS1, MGAM, HDAC6, KLK7, HSD17B2, ALOX12, CA3, PTPRS, PPARA, NOX4, CA13, CFTR, BCHE, CBS, MKNK1, HRH3, PIN1, CBR1, CA6, OPRD1, HTR2C, GSK3B, CA1, CA5A, ACHE, BCL2, ESR2, MIF

Column: Table1.xlsx-Supplementary_Table_S4-PHARMMAPPER_Targets
Genes (238): RAC1, GART, PTPN11, MME, RXRB, PDE4B, CDK2, OTC, CTSK, MMP2, CBR1, HK1, FGFR1, AKR1B1, ADH5, GCDH, MMP12, TPI1, DUSP6, SERPINA1, TK1, IMPDH2, AURKA, CES1, FOLH1, LGALS2, TGFBR1, CDC42, METAP2, FNTA, NOS2, CASP1, CBS, GSTT2B, AR, FABP3, NQO2, PRKACA, AKR1C3, EEA1, PAH, RFK, ALDH2, REN, ADAM33, TAP1, PAPSS1, ANG, VDR, HPN, SULT2A1, ESR1, CRABP2, CASP3, SULT2B1, JAK3, APOA2, F2, ELANE, UMPS, DCK, CCNA2, PDPK1, NR1H3, RARA, GSTZ1, CHIT1, RORA, CA2, CFB, SULT1A1, HRAS, GALE, BCAT2, ATIC, PNMT, RAP2A, HPRT1, APAF1, REG1A, AMY2A, FECH, ABL1, FKBP1B, NR3C2, MAPK8, GSTA1, TEK, THRB, INSR, FKBP1A, TGFB2, TPH1, GSK3B, KIT, ADAM17, BTK, GCK, RNASE2, LYZ, STS, MAPK14, TNK2, SIRT5, GMPR, TRAPPC3, PPARG, ESR2, DPP4, PLA2G2A, EIF4E, KAT2B, HNF4G, CDK7, BST1, WARS1, RAB9A, GSR, MMP13, NOS3, HADH, TGM3, DUT, MAPKAPK2, TTPA, PCK1, HSD11B1, DDX39B, MMP9, KDR, NT5M, RARB, ACP3, F11, MMP3, UCK2, GSTM2, LCK, ALB, BACE1, ESRRG, GSTP1, XIAP, ERI1, PROCR, AKR1C1, PNP, SHMT1, HCK, FKBP3, DAPK1, CTSL, GPI, PADI4, HSP90AA1, DTYMK, MTAP, BRAF, GSTM1, FABP6, SULT1E1, BIRC7, FGG, CTSS, NMNAT1, PTGDS, PYGL, PTPN1, CDK6, PDE4D, AK1, UAP1, HAGH, PPP1CC, SOD2, OAT, JAK2, SEC14L2, NQO1, ARG1, NR1H4, FABP4, PLAU, DHFR, RARG, HMGCR, MMP8, TRDMT1, SELE, RBP4, F10, SDS, THRA, GC, MAP2K1, CCL5, IGF1, RAB5A, HEXB, CYP2C9, MMP1, CTSB, PIM1, HSPA8, TTR, SRC, BHMT, KIF11, PGR, AMD1, CHEK1, GSTA3, ADK, ABO, MIF, ERBB4, HDAC8, GP1BA, MAPK10, DHODH, S100A9, NR1H2, MAOB, AKT1, LTA4H, CTNNA1, RAF1, PDE5A, RXRA, NR3C1, HSD17B1, NR1I2, FABP7, AHCY, DPEP1, MET, EGFR, SHBG

Column: Table1.xlsx-Supplementary_Table_S9-geneids
Genes (22): CCNA2, MET, RBP4, AURKB, UGT1A7, BCHE, NOX4, CHEK1, PTGS1, UGT1A1, TK1, ALOX15, PGR, PDE5A, KIT, CA2, BCL2, GSTM2, HSD11B1, SERPINA1, PPARGC1A, AOX1
